Gene lists read by software from the paper's tables and supplementary files (Rummagene). Names were converted to human gene symbols, whatever the organism studied; row order is not kept.

Genes (14): ALDH1A1, CCT5, CD2BP2, CHERP, EIF3D, EMG1, MSN, PRDX1, PSMA7, RALYL, RPA1, S100A11, SET, TERF2
Column: DataSheet1.docx-0-PCBP2

Paper: PMC12738852
